Paper: PMC6617596
Gene lists read by software from the paper's tables and supplementary files (Rummagene). Names were converted to human gene symbols, whatever the organism studied; row order is not kept.

Column: 12958_2019_Article_496.nxml--Gene_Name
Caption: concentration and motility were assessed in the RPL group and the healthy group (Table **1**)  iTRAQ analysis of differentially expressed proteins between the RPL and the control groupSEMG1FN1FASNLTFMYH9SEMG2FLNBCCT4ACLYMYH10CKBYWHAEDPP4SORDPIPOLFM4TGM4VIMPHGDHSFNANXA4NARSALDH1A3UMODMYADMAKAP4AKAP3HK1ACRBPFSIP2CPDIPO4FAM71BTEKT3ALBC6orf10FAM205AATPIF1
Genes (38): SFN, SPATA31F1, CCT4, UMOD, FLNB, LTF, CPD, TGM4, ATP5IF1, IPO4, ALDH1A3, YWHAE, PIP, GARIN3, AKAP4, PHGDH, SEMG1, MYH9, MYH10, VIM, OLFM4, FASN, AKAP3, ACRBP, ANXA4, MYADM, ALB, ACLY, HK1, DPP4, SEMG2, FSIP2, CKB, FN1, TEKT3, NARS1, TSBP1, SORD
